Paper: PMC5068239
Gene lists read by software from the paper's tables and supplementary files (Rummagene). Names were converted to human gene symbols, whatever the organism studied; row order is not kept.

Column: JEM_20160576_TableS6.xlsx-Feuil1-Gene
Caption: Table S6 (Excel file)
Genes (30): ADGRD2, AGAP3, BTNL3, CARMIL2, CCDC59, CFH, EARS2, ERN2, EVC2, FAM13C, FAT2, FOXQ1, GOLGA2, HERC1, HLA-A, HLA-B, HSP90B1, KCNC3, LAMC3, MAN1B1, NFAT5, POLR3GL, PRRC2B, RAPGEF1, SYNE1, TAS1R1, TBC1D4, TTN, WASHC4, ZFHX3
